Gene lists read by software from the paper's tables and supplementary files (Rummagene). Names were converted to human gene symbols, whatever the organism studied; row order is not kept.

Genes (8): CEBPB GTF3A IRF8 JUN NFATC1 PAX5 POU2AF1 SPIB
Column: nihms-2034809.nxml-TABLE_3-Transcription_factor

Paper: PMC12333390
